Paper: PMC12578898
Gene lists read by software from the paper's tables and supplementary files (Rummagene). Names were converted to human gene symbols, whatever the organism studied; row order is not kept.

Column: 41598_2025_21986_MOESM3_ESM.xlsx-Supplementary_Table_2-symbol
Genes (1487): ATF3 RHOT1 STAT5B TP63 GGA1 VNN1 LAPTM4A TNFRSF10B ATP6V1B1 PLA2G7 CISD2 MAPK9 CTSH MYH9 HMGB1 CTSV TIMM50 PIK3CA RNF181 GLI2 ATP23 AKT2 LZTS1 PDHB NCK2 TMEM150B MAPK14 SPAG9 ITGB4 TIMP3 ZKSCAN3 GGA3 FES CA9 ATP6V1B2 STAT4 ZNF385A MEFV BST2 TPCN2 PRKAA2 GPR137B TAAR5 PTGDR GPX1 ZNF304 CDCP1 BIRC6 CD8A PYCARD INHBB SPINK1 ITGA8 TRIML2 PPP2R2D POU4F1 SIK1 ERP29 DIAPH1 CD68 S100A8 MSX1 NGFR ACO1 DDX3X AVP PTPRC MLH1 NAT1 CD3E CLTC UFC1 SHH DAP3 CHMP2A TSLIG3A USP47 GLO1 PPP1R15A ATP6V0E2 MAPK8IP2 PRKN CPEB2 MT3 SGPL1 IL10RA NACC2 SFRP1 ATP13A2 AATF IGF1 GATA4 TLR4 RNF34 DEF8 ATP6V1G2 POLDIP2 BCL2A1 SMAD4 CHMP3 SHARPIN PIP4K2A BCL2L11 GOLGA2 ERN2 BOK ABHD4 HGSNAT ACER2 FTH1 CEACAM5 UVRAG NOG AP4M1 NOX4 DRAM1 GFAP MTOR PAK5 KITLG ARL6IP5 TFEB PSAP TSG101 PARP1 LAMP2 MAEL TRIM8 MTA1 SLC38A9 NR4A2 ERN1 GOT1 CYBB MELK HRK TFRC ALOX15 M6PR RIPK3 STAT2 ZDHHC3 QARS1 PTTG1IP PIP4K2B S100A4 HTT RAB7A SORT1 FASLG PIM2 EYA3 STING1 DCC PTGDS TPD52L1 SCRT2 PIAS4 PLAUR WASHC1 DRAM2 RET RAF1 NMT1 PELI3 SFPQ NAPSA TMEM59 MTMR9 PTK2 ITGA2 CUL3 MLKL SIAH2 PARK7 SEPTIN4 FGG GAPDH VPS35 ZNF385B CEMIP MLST8 ACVR1 RPS6KB1 BLOC1S2 JMY STK24 HMGB2 NLRP2 CASP6 CDK11B ERBB2 LACRT AP3B1 MMP1 BAG6 PPP2R1B TP73 CTSL SLC17A5 CASP4 HEXB HK2 FIGNL1 SIK2 USP30 IDUA CDH2 PLA2G15 ADRB2 CTSF MTCL3 ATP7B CD14 IL1A GHITM ASAH2 IL4 LAPTM5 TOPORS KAT5 PTPN1 MUL1 PF4 CHMP5 MIA NGF TRIM65 ATP6V1E2 ITGB3 HIC1 SFN MAPK1 HSPA8 PRP4K ATP6V1C1 ATP6V1E1 CEACAM6 LIAS NLRP6 VPS13C USP10 PIP4K2C KDM1A EPM2A ARRB2 CHEK2 ARSB DAXX CDKN3 RAB3GAP2 PPP1CA MIF CLTA COL4A2 ATP6V0A4 CDK11A CRIP1 NTRK1 MNX1 ELANE PLA2G4A BCL2 CD28 GDF2 PHLDA2 DAP PTH PAK3 SERPINE1 CLEC16A TNFSF12 MAPK8IP1 CAPN1 CCN6 PRKCD AIM2 ARMC10 KIF1B SLC3A2 ANGPTL4 HNRNPK TLR2 MUC1 NOTCH3 TGFBR1 AMBRA1 RETREG3 PDK2 SLC1A5 SPHK2 BRCA1 TNFRSF10C SQLE PLSCR3 HMGCR PGD AP1S3 IL13RA2 TF ERBB3 PRKCI VPS4A FBXO7 RRAGA ITPRIP BCLAF1 BAG3 CUL1 TP53INP1 CASP1 AIFM1 PCGF2 CCND1 ATM PCBP2 S100A9 PIKFYVE EGF LCK MADD P2RX7 CLNK HUWE1 MARCHF7 NCOA4 GNAI3 EXOC4 RNF41 TMEM106B HGF KRT8 SOD2 BCL2L1 AURKA USP33 TRAP1 APPL1 ANXA5 ELL3 EYA2 LAT2 SPTLC1 NT5C CASP12 PDCD6 PPP2R2A PPIF RPS27L AP4S1 P2RX4 MLLT11 ZC3H12A PTK6 PRKCQ TRAF7 RALB TRIAP1 MSH2 CSNK2A2 PRKACA SNAP23 AUP1 SNX32 FOXO3 CXCR3 LGALS9 ARF1 ABL2 CLDN1 PDGFB TRIB3 FSTL1 RAB8A ZNF32 IVNS1ABP PCBP1 MAP1LC3A MKNK2 CXCR4 TM2D1 RPL8 ZSWIM2 AP3S1 ACSL5 GCSH DDRGK1 ATG14 VDAC1 GPR153 IFI27L1 PDK1 TSC1 ITGAM OGG1 CALR RPL26 APAF1 BCL2L12 CASP8 PFKFB3 STEAP3 CTNND1 FGF10 BORCS5 MAP1LC3C EZH2 LTF TCF7L2 HSPA1A SCFD1 NDUFA13 CDK6 GFRAL PRKAG1 SIVA1 CTSS UBA5 SNRNP70 GSDMA SYTL4 FAS ATP6V1A LAMP3 IRF1 FDFT1 TMEM109 PAK2 MAGEA3 CTSO UBE2C ARSG CHMP4B BDKRB2 SCOC NPRL2 EYA4 YAP1 ARHGEF2 GAB2 MMP11 AEN XIAP MCU LIPT1 GSK3A EGFR KXD1 DDIT4 RAB39B GCC2 PRELID1 SLC2A1 TMEM39A RAC1 RNF5 PDGFRB CISD1 PRKD1 ABCC1 CDK5 PRDX2 LY96 PI4KB ICAM1 STYXL1 CYCS CXCL12 RYR2 MAP2K2 PLAU IL33 DIABLO ARSA SDCBP CHMP7 TCIRG1 PRKCZ CP FOXK1 LPAR1 NTF3 DPF2 SPTLC2 SRC WDFY3 IKBKG CBL RNF31 DDX47 RNF186 HACD2 VPS37A GLS2 LIPT2 CX3CR1 CCN2 MFSD8 STUB1 CCR4 BMPR1B IFNAR1 CAPNS1 PSMD10 PPP1R13B SGMS1 SELENOS ABHD2 IL7 HSPB1 ITGA3 PCK2 CTSW YWHAE IL2 LGALS8 PLA2G3 PRKAG3 POLB PIP4P1 CREB3L1 INHBA FAM162A TNFRSF1B CS STK3 CDK5R1 CARS1 CTSB PPP2CA LAT PRKDC SEC22B AGT PRKCB OLFM3 NME5 KDM3A SYNPO2 COL2A1 SESN3 TIRAP PADI4 EXOC8 FERRY3 HIPK2 RUBCN RFFL UNC13D SUPT5H MAPK15 PIK3CB AKT1 TBC1D25 SFRP2 MAN2B1 HIPK1 CDKN2D CD4 WDR81 S100A13 TAAR9 CFLAR IL20RA NOD2 IL10 GBA1 PIK3C2A HDAC6 HIP1R IL17RA NKX3-1 CHMP1A ENTPD1 ANGPTL2 TRAF5 RYR1 SAT2 SH3GLB1 E2F1 MTM1 LGALS1 AKR1C2 ZMYND11 STK11 NCK1 FOXP3 TUBB3 PML ORMDL3 TP53 PAK1 NFKB1 SKP2 SUMF1 SMPD1 AKT3 DAPK1 FLCN PRODH ITM2C SLC39A14 HSBP1 TFPT NOTCH1 PRKRA CD164 STK4 ING2 TXNDC12 ACSL6 TAF9 MRTFA MRGPRX2 RETREG1 PIK3R3 TAB2 RAB3A PDCD4 MTCL1 ITGA5 EZR RB1 TSC2 NRAS BORCS6 PIK3R1 ADGRG1 HTRA1 PSAPL1 VPS33A PPIA BCL3 PPT1 IFI27 STK25 CTH AP4B1 DLAT C9orf72 RELA HEXA GSDMD SKIL SMG1 CTSG UQCRC1 TRIML1 FEZ1 SLC11A2 ZNF205 CEBPB ERCC6 TBC1D14 NLRP3 NPC2 TRIM31 CDH1 VAMP7 ZBTB7A LEPR PPP3CC GGA2 GNPTAB AP3B2 FER CSF3 GATA2 ADGRE2 ENO1 BLOC1S1 IFNA1 FXN TRADD TMEM161A PHB2 KDR MAPK7 EIF2S1 USP21 MAP2K1 GRINA RAD9A ACSL4 GNS EIF4G1 HTR2B CD24 RUBCNL SNW1 LARP1 MGAT5 GNPTG STAT3 PAFAH1B2 GABARAP CRH ATG7 DHRSX PAWR USP13 RNF183 PPT2 EYA1 TRIM5 ATP6V0B RTKN2 LAMTOR5 NOS3 SEMA7A DEPDC5 NLRC4 ACKR3 MYO5A HMOX1 IL18 TLK2 NOL3 TNFRSF19 ATP7A KL LATS1 SREBF2 MAP1LC3B EEF1A2 IFNGR1 KLHL22 CHMP4A KRT18 ACACA EIF2AK2 TIMP1 ATP6V0A2 QSOX1 ATG2B ACVR1B TAB3 BACH1 RRP8 PHKG2 ABCA2 TRIM32 CCAR2 RRAGC MTUS2 MAP6 PRTN3 PPP2R5A DOCK1 AP4E1 INSRR TMEM102 CFD SNAI1 YBX3 TP53BP2 FDX1 TMEM14A PARP2 EDA2R GSDMC FAIM NOD1 LRSAM1 BBC3 ERCC4 CAMK2B SLC40A1 IKBKE MOAP1 TNF CLN5 ABCB9 EXOC1 TMBIM6 UBQLN1 SNX4 CCK SST CTSC YWHAQ UBB MPO MTMR4 PRKAB2 ATP6AP1 E2F2 G0S2 MTCL2 CDIP1 MYLK SNAPIN ZC3HC1 RAB34 WDR24 VPS33B CD44 AGA ATP5MC3 CSF2 SH3RF1 GATA1 PPP3CA UBE4B HTRA2 ATP6V0E1 RIPK2 GUSB KLF12 BCAR1 GM2A MID2 CTDSP2 ATP6V1C2 IL1B SENP1 IFNG CTSD TPT1 CDH3 ARHGEF7 COA8 HMGA1 OPA1 ATF4 SGPP1 JAK2 PPM1F UCHL1 UBE2U SAT1 PIH1D1 ATG2A MTMR8 LAMC2 STX4 SNX6 ZMPSTE24 MCL1 ZEB1 PPP3R1 RAC2 URI1 ARF6 PLK2 TRIM6 IL4R HGS PINK1 PTPMT1 ACAA2 PLCG1 IL1R1 SERPINA1 MNT DEPP1 TLE5 CTSK GLB1 SQSTM1 DPP4 AP3S2 FYN ZBP1 FGFR3 MFN2 AFP KRAS MARK4 SORL1 FN1 YWHAH IL6 LMO3 VAMP8 IL17A BRMS1 SCARB2 DNAJA1 CAMP BIRC2 FTL ALOX12 CIDEB BIRC5 ATP6V1H TPM1 STAT5A CLN3 SYK MAPK8 KIF2C TRIM21 FUCA1 EIF2AK4 GGCT PDHA1 HINT1 PDK4 IL19 ITGB1 CAAP1 CUL2 ATG13 SYVN1 RAB3GAP1 LTB4R2 NHERF1 ITGA4 ACP5 CDC42 SNAI2 FOXO1 RUFY4 GALNS WDR35 TRIM68 BTK VTN TNFRSF1A TNK2 MAP3K5 ULK1 ITPR1 GALC TMEM117 BAG5 CEACAM1 MFF DAPL1 UBQLN4 SPIB MPV17L MTF1 LAMTOR1 GPR137 PTPN2 CD36 SIRT3 SIRT1 BCL2L2 OSBPL7 LEP GPR15 FADD TREM2 MANBA ADORA1 CASP2 ALOX5 ETV4 MAP3K7 CASP7 CD38 CDKN2A CUL4A MET AP3M1 MMP13 PDIA3 PDCD6IP TNFRSF25 CUL5 CYLD BAG1 FBXL2 LAMTOR2 TNFSF10 GSDMB LPAR2 CLTCL1 LGALS3 MMP2 TLE1 BID GSKIP PTGS2 PDCD10 RACK1 AP1S2 VDAC3 PLAT PRKCA INS NQO1 LTBR AP1S1 SLC7A11 RNF146 BNIP3L CASP3 TPCN1 BDNF IFI16 LGMN PSME3 TLN1 SMCR8 DDIAS STBD1 HERPUD1 NDUFS3 IGF2R VPS13D CRYAB PHB1 INCA1 NEU1 CTNS DAB2IP TMEM150C TSPO SATB1 RHEB HMCN1 NOX1 BCAP31 PIN1 MSLN AIFM2 ADRA1A SESN2 APOBEC3G BAX MTMR3 TFDP1 CDKN1B BAK1 SSTR5 MILR1 RNF152 FOXF1 IRF2 CX3CL1 IFNGR2 NONO NPC1 SIAH1 UMOD KDM4A CTSZ ATF6 PRKACG KLHL3 G6PC2 BRSK2 HSP90AA1 RPS7 CD74 AKR1C3 BIRC3 PIK3R2 CALCOCO2 ATP6V0D2 PMAIP1 PTRH2 TYROBP CRADD DAPK2 MAP2K5 IDS TP53INP2 FHIT ATP2A3 ITGAV SELENOK CD5 PDPK1 KAT8 DNASE2 LYN CHCHD10 DLST PTEN GLUD2 CHMP6 PTGIS PRKAA1 EIF2AK3 CAV1 MMP9 PRAG1 MAVS CTSA EEF1A1 POU4F2 BIK CHMP2B BECN1 GCLM ING5 PLK3 PIK3C3 CXCL8 LRRK2 ATP10B IFI6 EIF4G2 TLR3 GSDME FZD9 NRBP2 SIRT2 XBP1 ATG101 DDX5 CCDC178 CHGA BNIP3 NUPR1 GSTP1 GDNF KEAP1 CASP8AP2 NFE2L2 NFATC4 CD84 PPP2R1A BCL2L15 BCL2L14 HERC1 GCLC DELE1 SRPX ADCY10 MCOLN1 CLU ITPR3 PLEKHM2 ELK1 CSPG4 RRAGD CHUK SH3BP4 DIDO1 ELAPOR1 CCR7 FASTK SERINC3 TMEM150A ATP5IF1 IL13 NDEL1 AP1M2 HRC CXCL1 TNFRSF10A NR4A3 BSG TMC8 GSS FGFR1 TIGAR LAMA3 IRF9 HIP1 GPX4 IFNAR2 MEGF11 FGB LRP1 DLD BRCA2 FAIM2 UBQLN2 CD8B NBN NLE1 TICAM2 TRPM7 THBS1 PIK3CD USP28 CTNNA1 WIPI2 BCL2L10 PROM2 CLTB WDR41 GRHL2 ENTPD4 ACP2 SCG2 TRIM38 AP1G1 ANXA6 AGER AP1M1 DNM1L RHOG PLEKHF1 CREB3 GPER1 RPS3 EXOC7 MDM2 SLC35F6 GLUD1 PJVK CAMKK2 MYBBP1A TNFRSF12A PTPN22 TGFB2 TMBIM1 STAT6 PRKAG2 DEDD2 RANBP9 CPTP RMC1 CDC37 UACA LAMTOR3 MAPT PTHLH IL1RAP SNCA FAF1 NLRP7 SLC25A5 CCN1 CASP9 BMP5 MAPK3 NTRK2 SCN2A ABL1 CD151 EPHB6 MAZ FZD5 PIDD1 DSTYK LPCAT3 PLG SESN1 HRAS TMEM39B TRIM22 CAPN2 TAF9B SHC1 PPARD TRIM14 PAK4 HAX1 RHOA TRAF1 STRADB YWHAB UBE2K RBCK1 CIB1 DEDD COL13A1 PRF1 CD300A MAPK11 HAVCR2 FADS2 CDKN1A NOC2L ACSL3 LGALS12 GZMB BMP4 NFS1 PPARG JAK3 NOX3 CSNK2A1 TWIST1 PRNP P4HB YWHAZ PTPN11 DNASE2B PSEN1 RASIP1 YWHAG UNC5B ASAH1 GPSM1 NANOS3 HSPB8 FYCO1 IREB2 TYK2 EMC2 CTNNB1 CASP5 SP100 ARL8B AGTR2 DDIT3 PBK MYC EEF2K BCL10 PHLDA3 SVIP FNIP2 AP1B1 SLC39A8 KIT LAMP1 FIS1 FASN JUN DBT CHMP4C MTDH TPP1 GIT1 BMF LIPA PLAGL2 FEM1B FGA WNT4 ACSF2 TRAF2 CTSE RTL10 USP36 TRIM34 EDIL3 ADPRS VDAC2 RHOT2 ZFYVE16 AIRE HIF1A HDAC1 IQGAP1 IL12A SHISA5 IFI27L2 FGF2 CTTN CPT1A IKBKB STAT1 PPID ZNF622 PHIP PRDX4 ATP6V0D1 AP3D1 ATG5 LAPTM4B AR UFM1 BRAF LAMB3 ITGA6 FOXK2 SLC8A1 IRGM PLEKHM1 STXBP2 MYD88 SCAF11 ANKRD13C RPL11 FBH1 CDK4 WWOX SMAD3 ILK FGR IL6R RHOB ATP6V1G1 CSF1 PTK2B GAA PLPP2 HYAL1 SLC31A1 PGAM5 CD63 TERT TBK1 SSTR3 STXBP1 HSPA5 G6PD BAD BLK MSH6 ERO1A PDCD5 SIRPA RIPK1 VEGFA WDR6 NAGA CEACAM3 VPS26B FBXW7 FANCD2 SPATA2 SNX16 AP3M2 PIK3CG PRKAB1 SP1 ATP6V1D SGSH DNAJC10 EPO IGF1R DCN EPHA2 HPS6 TFDP2 TGFB1 AKR1C1 ROCK1 CPLX2 CASP10 SLC11A1 VPS26A TRIM39 GSK3B PEA15 NAGPA TOMM7 DBH PEBP1 CBS TRIM27 CHAC1 DEPTOR HYOU1 ATP6V0A1 KIF25 TEX264 RBL2 HYAL2 TRIM13 NLRP1 RPTOR CD27 SREBF1 ACSL1 RGR BMP6 ATP2A1 FEZ2 NAGLU NT5E ATP6V0C SOD1 MT1G TICAM1 OPTN GNAI2 IFNB1 GLA SNX5 EP300 PERP DYRK2 PHF23 RRAGB HSPA1B NEDD4 OTUB1 WAC ZEB2 CYP1B1 HSP90B1 PLK1 UFL1 CD70 LAMTOR4 PDX1 DAPK3 MYH14 RB1CC1 GLS JAK1 TNFAIP3 FTMT

Column: 41598_2025_21986_MOESM5_ESM.xlsx-Supplementary_Table_3-x
Genes (155): PDCD6 ROCK1 GSS TRIM68 AP1S1 PRKDC PIKFYVE AP3B1 SLC11A2 RAB3GAP2 RB1CC1 BCLAF1 CUL5 WAC FIGNL1 SIRT1 SMAD4 HTT BIRC6 RRP8 VPS13D KDM4A TP53BP2 HAX1 RNF34 ANKRD13C UBQLN1 PRKAG1 IKBKB CASP8 TRPM7 FYCO1 GRINA AP4B1 NPC2 PPP2R1B RPS6KB1 TMEM161A PIK3CB RAF1 PPP2R2A SPAG9 HMGCR OPA1 CASP6 UBA5 ATG2B RPS27L ACACA USP33 BRCA2 ERCC6 DIDO1 EXOC4 GGCT LAMTOR2 TRIM5 SPTLC1 DDX3X SFPQ PARK7 SCAF11 HTR2B GCC2 VPS37A SKP2 CUL2 PHIP TLK2 VDAC3 DBT ATP23 WWOX SNAPIN FAF1 CUL3 ACO1 NBN ATG14 EP300 UFL1 MFSD8 CDK11B IVNS1ABP FERRY3 TRAF2 CD74 CASP8AP2 NLE1 ERCC4 IREB2 CHEK2 SCFD1 EXOC8 TMEM39A PIK3C3 RTL10 EYA3 VPS13C PDCD5 DLD SH3GLB1 ATP6V1H EPM2A EXOC1 SMG1 GHITM TXNDC12 IKBKE FEM1B ATP7A ZNF304 ARMC10 TMEM14A CYLD SNX4 NCK1 PSMD10 EMC2 SIAH1 CLN5 CDK6 MSH2 CDK4 POLDIP2 PRP4K KDM3A GSK3B ATG7 EIF2S1 GLS MLH1 AP4S1 ZFYVE16 WDR6 HERC1 HNRNPK CFLAR CASP3 TPP1 SLC38A9 CHMP5 PIK3C2A ZNF32 AP4E1 MAP3K7 MTMR9 USP47 AP1G1 SCOC TEX264 AMBRA1 PIK3CA CDK5 NDUFA13

Column: 41598_2025_21986_MOESM7_ESM.xlsx-02_hubgenes-symbol
Genes (23): CASP8 ACACA SNX4 FIGNL1 EIF2S1 TPP1 CD74 TMEM14A SKP2 EPM2A GGCT UBA5 MSH2 CDK4 BRCA2 GSS PRKDC CYLD ZNF304 FAF1 CFLAR CDK6 CHEK2

Column: 41598_2025_21986_MOESM15_ESM.xlsx-Supplementary_Table_1-symbol
Genes (28): IGF2BP1 HNRNPC HNRNPA2B1 METTL4 METTL5 IGF2BP3 YTHDF2 ALKBH5 METTL14 ZCCHC4 ZC3H13 RBM15B RBM15 YTHDC2 RBMX ALKBH3 METTL3 PRRC2A YTHDF3 METTL16 VIRMA FMR1 FTO YTHDC1 WTAP YTHDF1 IGF2BP2 CBLL1

Column: 41598_2025_21986_MOESM19_ESM.xlsx-Supplementary_Table_14-ID
Genes (19): RELA TP53 SIRT1 ESR1 DEDD NR3C1 IRF8 HDAC9 MYC NFKB1 SOX6 IRF1 ATM RUNX3 SATB1 SOX9 STAT3 PPARG SP1
